Paper: PMC11393456
Gene lists read by software from the paper's tables and supplementary files (Rummagene). Names were converted to human gene symbols, whatever the organism studied; row order is not kept.

Column: 41598_2024_72201_MOESM1_ESM.docx-0-Dark_Lesser_mealworm
Genes (13): MT-CO3 MT-ND2 MT-ND4 MT-ND3 MT-CO1 MT-ND4L MT-ATP6 MT-CO2 MT-ATP8 MT-CYB MT-ND6 MT-ND1 MT-ND5
